Paper: PMC5499207
Source: Rummagene, which extracts columns of genes from supplementary tables. Genes are given as human symbols even where the study used another organism, and not in the table's order.

Column: ncomms15824-s6.txt--HGNCID
Caption: Supplementary Data 6Aberrant splicing events in undiagnosed patients
Genes (960): A4GALT, ABCB6, ABCC10, ABCC3, ABCF1, ABHD14A, ABHD14A-ACY1, ABI3BP, ABRACL, ACAA2, ACAT1, ACLY, ACOT7, ACP1, ACSL3, ACTA2, ACTG1, ACTN1, ACTN4, ACTR3, ACY1, ADAMTS2, ADAMTSL1, ADCK2, ADCY7, ADD1, ADGRA2, ADGRF5, ADRM1, AEBP1, AFG3L2, AGFG1, AHCTF1, AIDA, AIG1, AK2, AK5, AKIRIN1, ALAS1, ALKBH3, AMDHD2, ANAPC11, ANGPT1, ANKRD10, ANKRD11, ANLN, ANO10, ANP32E, ANPEP, ANTXR1, ANXA1, ANXA11, ANXA5, ANXA6, ANXA7, AP2A2, AP3D1, AP3M1, AP5S1, APBB1, APP, APPL2, APRT, ARCN1, ARF3, ARFGAP2, ARHGAP17, ARHGDIA, ARHGEF12, ARID4A, ARL16, ARL2, ARL8A, ARMC8, ARMCX5, ARMH4, ARPC1A, ARPC1B, ARPC2, ARPC4, ARPC4-TTLL3, ARSA, ASCC1, ASL, ASPH, ASS1, ATAD3B, ATAD3C, ATG101, ATG9A, ATP2B1, ATP5F1B, ATP5F1C, ATP5MK, ATP5PD, ATP6AP2, ATP6V0A2, ATP6V0C, ATP6V1H, AUP1, AURKA, AXL, B4GALT1, BAG2, BAX, BAZ1A, BCAR3, BCAT1, BCL10, BCL7B, BCL9L, BCLAF1, BDKRB1, BDKRB2, BGN, BIN1, BLOC1S1, BLOC1S6, BLVRB, BLZF1, BMP1, BMPR2, BMS1, BSG, BTN2A1, BTN3A2, BUD23, C2orf76, C9, CA12, CALD1, CANX, CAP1, CAPNS1, CAST, CAVIN1, CAVIN3, CBFB, CBR4, CBX1, CCAR1, CCBE1, CCDC80, CCKAR, CCN2, CCN4, CCND1, CCNDBP1, CCZ1, CD109, CD151, CD302, CD320, CD59, CD63, CD68, CDC16, CDC45, CDH11, CDK12, CDK4, CENPN, CEP170, CEP89, CERCAM, CERS5, CFAP97, CFL1, CFLAR, CHD6, CHFR, CHI3L1, CHID1, CHN1, CIB1, CIP2A, CIT, CIZ1, CLDND1, CLDND2, CLEC3B, CLIP2, CLMP, CLN3, CLPP, CMAS, CMC2, CMSS1, CNBP, CNN2, CNPY2, COA1, COASY, COL12A1, COL13A1, COL16A1, COL18A1, COL3A1, COL5A1, COL5A2, COL6A1, COL6A2, COL6A3, COL8A1, COPE, COQ10B, CORO1C, COTL1, COX5A, COX8A, COXFA4L2, CPNE1, CPNE3, CPOX, CREB3L1, CRELD2, CRIM1, CRYZ, CS, CSNK1G1, CSNK2A1, CTBP1, CTBS, CTNND1, CTNS, CTSL, CTTN, CUL5, CYB5R3, CYFIP1, DAB2, DCN, DCTD, DDAH1, DDX1, DDX39B, DDX42, DEAF1, DECR1, DEK, DENND1A, DENR, DGCR2, DGUOK, DHCR7, DHRS4, DHRS4L2, DHX40, DKK2, DLC1, DLGAP5, DLST, DMD, DMKN, DNAJB6, DNAJC15, DNAJC8, DNM2, DNMT1, DPP4, DPP7, DPY19L1, DPYD, DRAP1, DSTN, DYNC2I2, DYNC2LI1, DYNLL1, ECE1, EEF1D, EEF2, EFEMP2, EFTUD2, EGLN2, EHD2, EIF2S2, EIF3E, EIF3K, EIF4G1, EIF4G2, ELN, ELOC, EMC1, EMILIN2, ENAH, ENDOV, ENG, ENO1, ENPP2, ENTPD6, EPAS1, EPHB4, EPHX1, EPN1, EPN2, ERCC2, ERLIN2, ETFA, ETFB, ETHE1, EVC, EWSR1, EXOSC7, FAAP20, FABP5, FADS1, FAM107A, FAM168B, FAM3C, FANCL, FAS, FBH1, FBLIM1, FBLN1, FBLN2, FBXW5, FCGRT, FDPS, FGFR1, FIBP, FIP1L1, FKBP10, FKBP11, FKBP8, FLII, FLNA, FLNB, FLNC, FMN2, FNDC3A, FRG1, FSTL1, FUS, FYN, GAA, GALE, GANAB, GAS6, GBE1, GBP3, GCSH, GDI2, GFPT1, GGCX, GINM1, GIPC1, GLB1, GLS, GLUL, GNAS, GNG5, GNPDA1, GOLGA3, GOLGA4, GOLM2, GOLT1B, GPI, GPR137, GRB10, GRHPR, GRIPAP1, GRPEL1, GSKIP, GSTO1, GSTP1, GTF2A2, GTF2F1, GTF3C6, GUK1, GYG1, GYS1, H2AC6, H2AZ2, HADHB, HAUS4, HDAC5, HDAC7, HDGF, HDHD5, HDLBP, HEBP2, HGSNAT, HILPDA, HLA-B, HLA-C, HLA-DMA, HM13, HMCN1, HMMR, HMOX1, HMOX2, HNRNPA2B1, HNRNPDL, HNRNPH1, HNRNPH2, HNRNPLL, HOMER3, HOXC10, HOXC4, HOXC5, HOXC6, HOXC8, HOXC9, HPS1, HSD3B7, HSP90AB1, HSP90B1, HSPA8, HSPE1, HSPE1-MOB4, HSPG2, HYCC1, HYI, IARS1, IFI27, IFI27L1, IFRD1, IFT38, IFT52, IGF1R, IGFBP3, IKBKG, ILF2, IMPDH1, INPP5K, INPPL1, INTS4, INTS5, IPO4, IRAG1, IRAK1, ITGB1, ITGB1BP1, ITGB5, ITGBL1, ITPA, JAGN1, JAK1, JMJD4, JPT1, JTB, KANK2, KCNK2, KCNK6, KCNMA1, KDELR1, KHDRBS1, KIAA1586, KIF1C, KIFC3, KLHDC2, KLHL22, KNSTRN, KRT8, KRTCAP2, LAMB2, LAMP1, LARP7, LARS2, LDHA, LDLR, LGALS8, LIMD1, LIMS1, LIPA, LMF2, LMNA, LMO7, LOXL2, LOXL4, LPIN1, LPP, LRP1, LSM2, LSS, LTBP1, LTBP2, LTBP3, LUC7L, LY6E, LY6K, LY75, LY96, MAEA, MAGED1, MAN2A1, MAN2C1, MAP4, MAP4K4, MARCHF7, MATR3, MAVS, MBD3, MCAT, MCFD2, MDH2, ME1, MEAF6, MED15, MED25, MEIS3, METTL22, METTL2B, MFAP2, MFN2, MGAT1, MGRN1, MGST1, MICA, MICAL1, MICALL1, MICB, MICOS10, MICOS10-NBL1, MICU1, MICU2, MIF, MMADHC, MMGT1, MMP2, MOB3A, MOB4, MOK, MON1B, MORF4L1, MORF4L2, MPDU1, MPRIP, MPV17, MRC2, MRPL1, MRPL22, MRPL3, MRPL4, MRPL55, MRPS35, MSANTD3, MSANTD3-TMEFF1, MTCH1, MTDH, MTHFD1L, MTMR3, MYH9, MYL12A, MYL5, MYL9, MYLK, MYO1B, MYO1C, MYOF, NAA40, NAA60, NAAA, NAGK, NAP1L1, NAT10, NBL1, NCKAP1, NCOR2, NDST1, NDUFA12, NDUFB1, NDUFB2, NDUFS5, NDUFV3, NEDD4, NEDD4L, NELFB, NFASC, NFATC2IP, NFIC, NFIX, NIBAN1, NIBAN2, NID1, NIT1, NIT2, NME1, NME1-NME2, NME2, NOC2L, NOL12, NOTCH3, NPC2, NPDC1, NPM1, NPTN, NQO1, NSFL1C, NUBP2, NUCB2, NUDC, NUDT3, NUP54, NUP98, OCRL, OGA, OPN4, OPTN, OSER1, OTUB1, OTUD5, OXA1L, OXLD1, OXTR, P3H4, P4HB, PABPC1, PABPC4, PACSIN2, PAIP2, PAM, PANK2, PAPOLA, PARVB, PBX2, PCBP4, PCLAF, PDCD2L, PDGFRA, PDHB, PDIA4, PDLIM2, PDLIM5, PDLIM7, PEA15, PEX2, PFKL, PFN1, PHLDB1, PIGB, PIGG, PIK3R1, PIMREG, PIN1, PITRM1, PKM, PKN1, PLAGL1, PLBD2, PLOD3, PLPP3, PLXNB2, PMM1, PMP22, PNPLA6, POGLUT2, POLR2E, POM121, POP4, PPDPF, PPFIBP1, PPIA, PPIB, PPIG, PPM1M, PPP1R12C, PPP3CB, PPP6R3, PRAF2, PRC1, PRDX1, PRDX3, PRG4, PRKAR1B, PRMT5, PROCR, PRRC2B, PRSS53, PSG2, PSG4, PSG5, PSG9, PSMD13, PSME2, PTK2, PTP4A2, PTPA, PTPRS, PTTG1IP, PUM2, PUSL1, PXK, PYCR1, PYCR2, QRSL1, QSOX1, RAB28, RAB2A, RAB34, RAB4B, RABAC1, RABGAP1, RAC1, RAD1, RAD18, RAD50, RAD51C, RALGPS2, RALY, RASA3, RAVER1, RBAK-RBAKDN, RBM23, RCC1, RCN3, RDH5, RECK, RFC2, RGP1, RGS10, RHEB, RHOA, RHOC, RHOQ, RING1, RNF220, RNH1, RPL10A, RPL12, RPL13A, RPL17, RPL18, RPL22L1, RPL28, RPL35A, RPL36A, RPL36A-HNRNPH2, RPLP2, RPS10, RPS10-NUDT3, RPS12, RPS25, RPS5, RPS9, RRBP1, RSL1D1, RTKN, RTN3, RTTN, RUFY1, S100A16, S100A2, S100A3, S100A6, SACS, SBDS, SCARA3, SCARF2, SCD, SCFD1, SEC22B, SEC23A, SEC23IP, SEC61A1, SELENOF, SELENOH, SELENON, SELPLG, SEMA3A, SEMA3C, SEPTIN7, SERAC1, SERPINE1, SERPING1, SET, SF1, SF3B3, SFXN3, SGCE, SGSH, SH3BGRL3, SHOC2, SIL1, SKIC2, SLC12A4, SLC17A5, SLC1A4, SLC1A5, SLC25A11, SLC25A43, SLC25A5, SLC27A4, SLC29A1, SLC2A11, SLC35B3, SLC38A10, SLC3A2, SLC41A3, SLC9D1, SLIT3, SMC4, SMIM29, SMU1, SMYD3, SNRNP70, SNRPB, SNRPN, SNURF, SNX14, SNX17, SOD1, SORBS3, SPATA20, SPDL1, SPECC1, SPIDR, SPNS1, SPOCD1, SPON2, SPOPL, SPTAN1, SQOR, SQSTM1, SRGAP2B, SRM, SRP9, SRSF6, SSC5D, SSR1, ST3GAL1, ST3GAL4, ST6GALNAC4, ST6GALNAC6, STAT3, STEAP1, STK24, STK25, STUB1, STX2, SUCLA2, SUCLG2, SUMF2, SUMO2, SUN1, SUPT5H, SVIL, SYDE1, SYNC, TADA3, TAF15, TAF1D, TAGLN2, TALDO1, TANC2, TAPBP, TARS2, TBC1D10B, TBC1D17, TBC1D22A, TBC1D23, TBC1D24, TBC1D4, TBX3, TCAF1, TCEAL4, TCF19, TCTN2, TEAD1, TECR, TENM2, TENT2, TEX30, TFPI, TGFB1I1, TGFBI, THBS1, THBS2, TIMM44, TIMM50, TIMMDC1, TKT, TMBIM6, TMEFF1, TMEM179B, TMEM258, TMEM35B, TMEM59, TMEM8B, TMPPE, TMX2, TNFRSF1A, TNIP1, TNS1, TPI1, TPP1, TPRG1L, TPT1, TRA2B, TRAM2, TRAPPC1, TRAPPC11, TRIM26, TRIO, TRIP6, TRNAU1AP, TRNP1, TSPAN4, TSPO, TTC13, TTC3, TTC9C, TTLL3, TUBB, TUBB4B, TUBB6, TXN2, TXNDC15, TXNDC17, TXNRD1, TYK2, UAP1, UBE2D3, UBE2J2, UBE2K, UBE3C, UBL5, UBL7, UBN1, UBXN6, UCHL1, UFM1, ULBP2, UNC45A, UQCR11, USF2, USP53, USP9X, VAMP3, VASP, VCAN, VCL, VEPH1, VKORC1, VPS26A, VPS29, VPS35L, VRK3, VTI1B, WDR13, WDR45, WHR1, WIPI2, XG, YAP1, YIF1A, YWHAE, YWHAZ, ZBTB38, ZC3H7B, ZDHHC4, ZFYVE21, ZMYM6, ZNF141, ZNF343, ZNF451, ZNF595, ZNF718, ZWILCH, ZYX

Column: ncomms15824-s2.txt--Gene
Caption: Supplementary Data 2List of genes causing mitochondrial disorder
Genes (257): AARS2, ABAT, ACAD9, ACADM, ACADS, ACADSB, ACADVL, ACAT1, ACO2, AFG3L2, AGK, AIFM1, ATP5F1A, ATP5F1E, ATPAF2, BCS1L, BOLA3, BTD, CA5A, CARS2, CEP89, CHCHD10, CLPB, CLPP, COA5, COA6, COA7, COA8, COASY, COQ2, COQ4, COQ6, COQ7, COQ8A, COQ8B, COQ9, COX10, COX14, COX15, COX20, COX4I2, COX6A1, COX6B1, COX7B, COX8A, COXFA4, CPT1A, CPT2, CYC1, CYCS, D2HGDH, DARS2, DGUOK, DLAT, DLD, DNA2, DNAJC19, DNM1L, EARS2, ECHS1, ELAC2, ETFA, ETFB, ETFDH, ETHE1, FARS2, FASTKD2, FBXL4, FDX2, FH, FLAD1, FOXRED1, FXN, GDAP1, GFER, GFM1, GFM2, GLRX5, GTPBP3, HADH, HADHA, HADHB, HARS2, HCCS, HIBCH, HLCS, HMGCL, HMGCS2, HSD17B10, HSPD1, HTRA2, HTT, IARS2, IBA57, IDH2, IDH3B, ISCA2, ISCU, KARS1, L2HGDH, LARS2, LIAS, LIPT1, LONP1, LRPPRC, LYRM4, LYRM7, MARS2, MDH2, MECR, MFF, MFN2, MGME1, MICOS13, MICU1, MIPEP, MPC1, MPV17, MRPL12, MRPL3, MRPL44, MRPS16, MRPS22, MRPS23, MRPS7, MT-ATP6, MT-ATP8, MT-CO1, MT-CO2, MT-CO3, MT-CYB, MT-ND1, MT-ND2, MT-ND3, MT-ND4, MT-ND4L, MT-ND5, MT-ND6, MTFMT, MTO1, MTPAP, MTRFR, NADK2, NARS2, NAXE, NDUFA1, NDUFA10, NDUFA11, NDUFA12, NDUFA13, NDUFA2, NDUFA9, NDUFAF1, NDUFAF2, NDUFAF3, NDUFAF4, NDUFAF5, NDUFAF6, NDUFB11, NDUFB3, NDUFB9, NDUFS1, NDUFS2, NDUFS3, NDUFS4, NDUFS6, NDUFS7, NDUFS8, NDUFV1, NDUFV2, NFS1, NFU1, NSUN3, NUBPL, OPA1, OPA3, OXCT1, PANK2, PARS2, PC, PDHA1, PDHB, PDHX, PDK3, PDP1, PDSS1, PDSS2, PET100, PMPCA, PNPT1, POLG, POLG2, PPA2, PPOX, PUS1, QRSL1, RARS2, RMND1, RNASEH1, RRM2B, SACS, SAMHD1, SARS2, SCO1, SCO2, SDHA, SDHAF1, SDHAF2, SDHB, SDHC, SDHD, SERAC1, SFXN4, SLC19A3, SLC22A5, SLC25A1, SLC25A12, SLC25A19, SLC25A20, SLC25A3, SLC25A32, SLC25A38, SLC25A4, SLC25A42, SLC25A46, SPG7, STAT2, SUCLA2, SUCLG1, SURF1, TACO1, TARS2, TIMM50, TIMM8A, TK2, TMEM126B, TMEM70, TPK1, TRIT1, TRMT10C, TRMT5, TRMU, TRNT1, TSFM, TTC19, TUFM, TXN2, TYMP, UQCC2, UQCC3, UQCRB, UQCRC2, UQCRQ, VARS2, XPNPEP3, YARS2, YME1L1

Column: ncomms15824-s7.txt--HGNCID
Caption: Supplementary Data 7Candidate genes for undiagnosed patients for all 3 strategies
Genes (1878): A3GALT2, AAMP, AARS1, ABCA10, ABCA3, ABCB6, ABCC10, ABCC5, ABCC8, ABCD1, ABHD5, ABI3BP, ACAA1, ACAD10, ACAN, ACE2, ACKR4, ACLY, ACOT13, ACP1, ACSL4, ACSM4, ACSS3, ADAM23, ADAM33, ADAMTS18, ADAMTSL1, ADGRA2, ADGRA3, ADGRG4, ADGRV1, ADH5, AEBP1, AGAP9, AGPAT2, AGT, AHNAK, AHNAK2, AIDA, AIP, AK2, AK5, AKAP13, AKAP4, AKIRIN1, ALDH16A1, ALDH18A1, ALDH1L2, ALDH3B1, ALG1L2, ALKBH2, ALKBH3, ALOX12B, ALPG, ALPK3, ALPL, AMER1, AMN, AMOT, AMOTL2, AMPH, AMY1A, AMY1B, AMY1C, AMY2A, ANAPC11, ANAPC15, ANK2, ANKAR, ANKFY1, ANKHD1, ANKHD1-EIF4EBP3, ANKLE2, ANKRD13B, ANKRD18A, ANKRD20A1, ANKRD23, ANKRD30A, ANKRD36, ANKRD36C, ANKRD37, ANP32E, ANXA1, ANXA6, ANXA8L1, AOPEP, AP2S1, AP3M1, AP5S1, APBA1, APBB3, APPL2, APRT, APTX, AREG, ARF3, ARHGAP6, ARHGEF10L, ARHGEF17, ARHGEF40, ARID3B, ARID5B, ARL14EPL, ARL3, ARL6IP4, ARMC10, ARMC8, ARMCX2, ARMCX5, ARMCX5-GPRASP2, ARNT2, ARPC1A, ARPC1B, ARPC3, ARPC5L, ARSD, ARSF, ART5, ARV1, ASAH2B, ASB9, ASH2L, ASPHD1, ASPRV1, ASTN1, ATAD3A, ATAD3B, ATAD3C, ATG2B, ATOX1, ATP11C, ATP13A3, ATP5MC2, ATP5MC3, ATP5ME, ATP5MF, ATP5MF-PTCD1, ATP5MJ, ATP5MK, ATP5PB, ATP5PF, ATP5PO, ATP6AP1, ATP6V0A4, ATP6V1G3, ATP6V1H, ATP8B4, ATRX, ATXN2L, AURKA, AURKAIP1, AUTS2, AXDND1, AXIN1, B4GALNT1, B4GALT1, BABAM2, BAG6, BAIAP3, BANF1, BAZ1B, BBX, BCAT1, BCL9L, BEX2, BEX3, BHLHE22, BLTP1, BMF, BMP2K, BNIP1, BOC, BOLA3, BPTF, BRK1, BRMS1, BRWD1, BST1, BTNL2, BTNL8, BTNL9, C11orf58, C12orf57, C16orf95, C16orf96, C19orf53, C1orf122, C1orf198, C1orf50, C2orf76, C3, C5, C9orf43, C9orf78, CA12, CABIN1, CABLES1, CACNA1B, CACNA1F, CACNA1H, CADPS, CAGE1, CALD1, CAMKK2, CAMKMT, CAMTA1, CANX, CAP1, CAPN14, CAPN7, CAPN9, CARD8, CARS2, CASS4, CAST, CASZ1, CBR4, CBY3, CC2D1B, CCDC12, CCDC137, CCDC138, CCDC144A, CCDC167, CCDC191, CCDC40, CCDC59, CCDC60, CCDC74B, CCDC83, CCDC93, CCN5, CCNA1, CCNB3, CCND1, CCNT1, CCNT2, CCZ1B, CD2AP, CD2BP2, CD300A, CD3G, CD6, CD7, CDAN1, CDC123, CDC16, CDC25A, CDCA2, CDH13, CDH23, CDK11A, CDKN1C, CDS1, CDYL2, CEBPZ, CELA3A, CEP250, CEP89, CEP95, CES1, CFAP298, CFDP1, CFH, CFHR1, CFHR2, CFHR4, CFHR5, CFI, CFLAR, CHCHD1, CHCHD3, CHD4, CHD6, CHD7, CHLSN, CHMP2A, CHMP5, CHMP6, CHPF2, CHRNE, CHST15, CHST5, CHST7, CIAO2B, CIP2A, CKAP2L, CKMT1A, CKMT1B, CLCA2, CLCN6, CLDN2, CLDND2, CLEC17A, CLEC3A, CLEC3B, CLEC4E, CLMP, CLN6, CLPP, CMC1, CMC2, CMIP, CMSS1, CNGA2, CNKSR2, CNNM2, CNPY2, CNTNAP2, CNTNAP3, COA4, COG2, COL13A1, COL16A1, COL18A1, COL3A1, COL4A5, COL5A2, COL6A2, COL6A3, COL8A1, COL9A2, COMMD1, COMMD6, COPS5, COPS9, COQ9, CORIN, CORO1C, COX14, COX4I1, COX5B, COX6A1, COX6B1, COX6C, COX7A2, COX7A2L, COX7B, COX8A, COXFA4, CPAMD8, CPAP, CPEB2, CPN2, CPNE1, CPNE3, CPSF1, CR1, CRAMP1, CS, CSF1R, CSMD1, CSNK2A1, CSPG4, CSPP1, CSTF2, CT47B1, CTAGE6, CTBP2, CTBS, CTDP1, CTNNBL1, CTNND1, CTSE, CTSL, CTU2, CUEDC2, CUL7, CWC15, CWC27, CXCL12, CYB5R4, CYC1, CYLC1, CYP2A6, CYP2A7, CYP4A11, CYP4X1, CZIB, DAGLB, DBI, DCAF15, DCAF4L1, DCHS2, DCN, DCXR, DDRGK1, DDT, DDX1, DDX10, DEK, DELE1, DENND1A, DENND2C, DENND4A, DENND5B, DGKI, DHCR7, DHPS, DHRS13, DHX57, DICER1, DIMT1, DIRAS3, DKC1, DLEC1, DLGAP2, DLGAP5, DMAC1, DMBT1, DMD, DNAH1, DNAH10, DNAH11, DNAH12, DNAH17, DNAH2, DNAH5, DNAH6, DNAH9, DNAJB6, DNAJC19, DNAJC28, DNAJC30, DNASE1, DNASE1L1, DNHD1, DNM2, DNMT1, DNPH1, DNTTIP1, DOCK10, DOCK8, DOCK9, DPCD, DPM3, DPP4, DPYD, DQX1, DRG1, DSC2, DSG1, DSPP, DUOX1, DXO, DYNC1H1, DYNLL1, DYNLRB1, DYNLT1, DZIP1L, EDC3, EDF1, EEF1AKMT1, EEF1B2, EEF1D, EEF1G, EFCAB7, EHHADH, EID3, EIF2B4, EIF3A, EIF3B, EIF3C, EIF3G, EIF3K, EIF3M, EIF4G1, EIF4G2, EIF6, ELOB, ELOC, ELOF1, ELP1, ELP6, EMD, EMG1, EMILIN2, EML4, EML6, EMP3, EMSY, EN1, ENAH, ENG, ENGASE, ENOX2, ENSA, ENY2, EOLA1, EOLA2, EP300, EP400, EPB41L4A, EPG5, EPHA2, EPHA5, EPN1, EPPK1, EPS8L3, ERAP1, ERAP2, ERCC2, ERI3, ERICH1, ERICH5, ERLIN2, ERN2, ESX1, ETFA, ETFB, ETV5, EVI5, EXOC1, EXOC8, EXOSC1, EXOSC7, EXT2, EZHIP, F5, FABP5, FADS1, FAH, FAM111B, FAM120AOS, FAM120B, FAM135B, FAM13A, FAM149A, FAM153A, FAM161B, FAM180A, FAM221B, FAM222B, FAM229B, FAM32A, FAM3A, FAM47E-STBD1, FAM50A, FAM89A, FANCB, FAS, FASTKD1, FAU, FAXC, FBN1, FBN2, FBXW10, FCGR2C, FCRL3, FGD1, FGFR3, FIG4, FKBP11, FKBP2, FLG, FLII, FLNA, FLVCR1, FMNL1, FN1, FNBP1, FNBP1L, FNDC1, FOSB, FOXP1, FRAS1, FRG1, FRMD4A, FRMPD1, FRMPD2, FRMPD3, FSAF1, FSIP2, FUNDC2, FYB2, GAA, GABARAP, GABRQ, GAD1, GADD45GIP1, GAL3ST3, GALE, GALNT2, GALNT6, GAMT, GANAB, GAR1, GARNL3, GBP3, GBP4, GCSH, GDF15, GDI2, GDNF, GFRA1, GH1, GIGYF2, GLI3, GLI4, GLRX5, GLS, GNB1, GNG5, GNPAT, GOLGA1, GOLGA4, GPATCH3, GPATCH4, GPC3, GPD1, GPHRB, GPR35, GPRASP1, GPRASP2, GPRASP3, GPX4, GRIA3, GRIN2C, GRIN3B, GRK2, GRK3, GRK7, GRPEL1, GRPR, GSDMB, GSTO1, GSTP1, GTF2B, GTF2E2, GTF2F1, GTF2H5, GTF2IRD1, GTF3C5, GTF3C6, GUCY2F, GYPC, HACL1, HAUS7, HAX1, HDAC1, HDAC6, HDDC2, HEATR1, HECTD4, HELZ2, HERC2, HGS, HGSNAT, HIF1A, HIKESHI, HINT1, HINT3, HLA-A, HLA-B, HLA-C, HLA-DPA1, HLA-DRB1, HLA-DRB5, HMCN1, HMOX2, HNRNPH2, HNRNPLL, HNRNPM, HOOK1, HOOK2, HOOK3, HOXC10, HOXC12, HOXC4, HOXC5, HOXC6, HOXC8, HOXC9, HRAS, HRNR, HSD17B10, HSD17B4, HSP90B1, HSPA4L, HSPB8, HSPE1, HSPE1-MOB4, HTR2C, HTT, HYI, IARS1, IDH3G, IDO2, IFI27, IFI27L1, IFI27L2, IFI6, IFT172, IFT25, IFT52, IGF2BP3, IGHMBP2, IK, IL13RA1, IL17RE, INPP4B, INTS10, INTS4, INTS5, INTS9, IQSEC2, IQSEC3, IRAK3, IRX5, ITGA5, ITGA8, ITGAE, ITGB1, ITGB1BP1, ITGB2, ITGBL1, ITIH5, ITIH6, ITPR3, JCAD, JTB, KALRN, KANK4, KANSL1L, KAT2B, KCNH2, KCNK18, KCNK6, KCNS1, KCNT1, KDELR3, KDM6A, KHDC1L, KIAA0319L, KIAA1210, KIAA1586, KIDINS220, KIF16B, KIF18B, KIF1A, KIF23, KIF26A, KIF27, KIR2DL1, KIR3DL2, KIR3DL3, KLC2, KLF14, KLHDC4, KLHDC8A, KLHL20, KMO, KMT2A, KMT2C, KNL1, KNSTRN, KPNA1, KRI1, KRT16, KRT24, KRT7, KRTAP1-1, KRTAP10-1, KRTAP10-10, KRTAP10-11, KRTAP10-5, KRTAP10-6, KRTAP13-4, KRTAP21-1, KRTCAP2, KXD1, L1TD1, LACC1, LAMA1, LAMA3, LAMA4, LAMA5, LAMTOR2, LAMTOR5, LARP7, LBP, LCA5L, LEMD2, LENG1, LGALS1, LGALS8, LGR4, LHFPL1, LIAT1, LILRA2, LILRB5, LIMCH1, LIN7B, LINGO2, LLGL2, LLPH, LMCD1, LMNA, LMO7, LMTK3, LONRF1, LPAR4, LPIN1, LRCH2, LRP1B, LRRC1, LRRC15, LRRC72, LSM1, LSM10, LSM3, LSM6, LSR, LSS, LTA4H, LTBP1, LTBP2, LTBP4, LUZP4, LYRM4, MACF1, MACROH2A2, MAD1L1, MADCAM1, MAGEA4, MAGEB18, MAGEB3, MAGEB6, MAGEC1, MAGEC2, MAGEE1, MAGEE2, MAGOH, MAGT1, MAK16, MALSU1, MAML2, MAML3, MAMLD1, MAN1B1, MAN2A1, MANBAL, MAP2, MAP4K4, MAP7, MAP7D3, MAPT, MARCHF7, MATR3, MAU2, MAVS, MBTPS2, MCAT, MCF2, MCF2L, MCL1, MCM3AP, MCTS1, MDH2, MEA1, MECOM, MECP2, MED10, MED11, MED14, MED19, METTL13, METTL25, METTL27, METTL5, MFAP2, MFN2, MFSD6, MGAM, MGST1, MICA, MICAL1, MICAL3, MICB, MICOS13, MICU1, MICU3, MID1, MIX23, MKI67, MKKS, MLH1, MLH3, MMS22L, MOB4, MOCS1, MORF4L1, MORN2, MPC1, MPDZ, MPP1, MRFAP1, MRFAP1L1, MRGPRG, MRM3, MROH2A, MRPL1, MRPL11, MRPL14, MRPL17, MRPL18, MRPL20, MRPL21, MRPL22, MRPL23, MRPL24, MRPL3, MRPL32, MRPL33, MRPL36, MRPL39, MRPL47, MRPL50, MRPL51, MRPL54, MRPL57, MRPL58, MRPS15, MRPS18A, MRPS18C, MRPS21, MRPS25, MRPS26, MRPS33, MRPS34, MRPS35, MRPS5, MSL3, MTCH1, MTCL2, MTCP1, MTHFR, MTIF2, MTIF3, MTMR1, MTMR12, MTMR3, MTMR8, MTRES1, MTUS1, MUC12, MUC16, MUC2, MUC20, MUC4, MUC5B, MYCBPAP, MYEF2, MYH9, MYL6, MYL6B, MYLK2, MYO1H, MYO5B, MYOF, MYOM3, MYRF, NAA10, NAA20, NAAA, NAB1, NACA, NADK, NAGS, NAIP, NAP1L3, NAT10, NBAS, NBEA, NBPF1, NBPF10, NBPF11, NBPF12, NBPF14, NBPF15, NBPF20, NBPF3, NBPF8, NBPF9, NCAPG2, NCBP2AS2, NCF2, NCKAP1, NCOR2, NDUFA1, NDUFA10, NDUFA12, NDUFA2, NDUFA3, NDUFA6, NDUFA7, NDUFA8, NDUFAF8, NDUFB1, NDUFB10, NDUFB11, NDUFB2, NDUFB3, NDUFB4, NDUFB5, NDUFB6, NDUFB7, NDUFB9, NDUFC1, NDUFS1, NDUFS3, NDUFS5, NDUFS6, NDUFV2, NDUFV3, NEB, NEBL, NECTIN3, NEDD4L, NEFH, NELFA, NELFE, NEMP2, NENF, NEXMIF, NFATC1, NFATC4, NFU1, NHERF1, NHS, NIN, NIT2, NKAPD1, NKRF, NKTR, NLRC3, NLRP5, NOD1, NOL7, NOL8, NOM1, NOMO3, NOP56, NOPCHAP1, NOSIP, NOTCH1, NOTCH3, NOX1, NOX5, NPC2, NPEPPS, NPIPA2, NPIPA3, NPIPB15, NPIPB4, NPIPB6, NPIPB7, NPIPB8, NPL, NPM1, NPM3, NQO1, NQO2, NR4A3, NRG1, NSFL1C, NSUN7, NT5C, NT5C1A, NT5DC4, NTF4, NTHL1, NTMT1, NUBP1, NUDC, NUDT3, NUDT5, NUP35, NUP42, NUP54, NUP98, NUTF2, NUTM2B, OBSCN, ODF1, OGDHL, OGFR, OLFML3, OOEP, OPN3, OR10K2, OR10T2, OR1D4, OR2A7, OR2T4, OR2W3, OR4F16, OR4F21, OR4F29, OR4F3, OR4K1, OR4K2, OR4K5, OR4L1, OR4M1, OR4N2, OR4N4, OR4Q3, OR51A2, OR51B5, OR51D1, OR51G1, OR5AU1, OST4, OTOA, OTOP1, OTUB1, OVGP1, OXA1L, P2RX1, PABIR1, PABPC1, PACS1, PAF1, PAIP2, PAK5, PAM, PAMR1, PAPOLA, PARK7, PARN, PARP15, PARP6, PBDC1, PBX1, PCBD2, PCBP3, PCBP4, PCDH11X, PCDHA8, PCDHA9, PCDHB16, PCDHGA3, PCLO, PCNX4, PCSK4, PCYT2, PDCD5, PDCD6, PDE11A, PDE4DIP, PDE6B, PDHA1, PDLIM2, PDPR, PDZD11, PDZD4, PEG10, PENK, PES1, PET100, PFDN2, PFDN4, PFDN5, PFKFB1, PGLS, PGM2L1, PHB2, PHC2, PHEX, PHF20, PHF5A, PHLDB1, PHLDB3, PHPT1, PIEZO1, PIH1D1, PIK3C2G, PILRB, PIN4, PIR, PITRM1, PKD1, PKD1L1, PKD2L2, PKHD1L1, PLAAT3, PLAGL1, PLAT, PLCG1, PLCG2, PLEKHA7, PLEKHM3, PLIN4, PLP2, PLXNA2, PLXNA3, PLXNB2, POLA1, POLE, POLE4, POLR2A, POLR2F, POLR2G, POLR2I, POLR2K, POLR3K, POM121, POMGNT1, POMP, PON3, POP4, POP5, POPDC1, POR, POTEF, POTEJ, PPEF1, PPFIA2, PPIC, PPIE, PPIL4, PPIP5K2, PPM1M, PPP1R10, PPP1R14B, PPP1R14C, PPP1R36, PPP1R9A, PPP1R9B, PQBP1, PRAMEF10, PRB3, PRC1, PRDM10, PRDM5, PRDX1, PRDX5, PRIM2, PRKCB, PRKDC, PRMT1, PRPF38B, PRPF6, PRPF8, PRR12, PRR5, PRRT2, PRRT3, PRSS48, PRTFDC1, PRUNE2, PSD2, PSENEN, PSG2, PSG4, PSG5, PSG9, PSMA1, PSMA7, PSMB1, PSMB2, PSMB4, PSMB6, PSMB7, PSMC2, PSMC3, PSMC4, PSMD4, PSMD7, PSMD8, PSMD9, PSME2, PTCD1, PTCH1, PTGDR2, PTGES3L, PTH2R, PTMS, PTPRS, PTPRT, PTPRU, PTRHD1, PTTG1IP, PUM1, PUM2, PUS1, PXDNL, PYM1, QKI, QPCT, R3HCC1, RAB13, RAB36, RABEPK, RABGAP1L, RACK1, RAD51AP2, RADX, RALGAPA2, RALY, RAN, RAP1GDS1, RAPGEF3, RAPGEFL1, RASA4B, RBAK-RBAKDN, RBIS, RBM23, RBM3, RBM41, RBMX, RBMXL3, RBX1, RDH13, RDX, RELN, RENBP, REPIN1, RERE, RESF1, RETREG2, REXO1, RFX1, RFX6, RGL2, RGN, RGPD1, RGPD4, RGPD8, RGS11, RGS4, RHCE, RHEB, RHEX, RHOC, RIC8A, RIMS2, RIN2, RLIM, RNASEH2C, RNF128, RNF135, RNF144B, RNF181, RNF187, RNF213, RNF220, RNF39, RNF7, ROBO1, ROBO2, ROBO3, ROGDI, ROMO1, RP1L1, RPA1, RPF1, RPGR, RPL10, RPL10A, RPL11, RPL12, RPL13, RPL13A, RPL14, RPL17, RPL18, RPL18A, RPL21, RPL22, RPL22L1, RPL24, RPL26L1, RPL27A, RPL28, RPL29, RPL3, RPL30, RPL31, RPL32, RPL34, RPL35, RPL36, RPL36A, RPL36A-HNRNPH2, RPL37A, RPL38, RPL39, RPL41, RPL5, RPL6, RPL7, RPL7A, RPL8, RPLP0, RPLP2, RPP21, RPS10, RPS10-NUDT3, RPS11, RPS12, RPS13, RPS14, RPS15, RPS15A, RPS16, RPS19, RPS19BP1, RPS2, RPS20, RPS21, RPS24, RPS25, RPS26, RPS27, RPS27A, RPS28, RPS3, RPS3A, RPS4X, RPS5, RPS6, RPS7, RPS8, RPS9, RPTN, RRP12, RSL1D1, RSPH10B, RTEL1, RTF1, RTL3, RTL9, RTTN, RUFY3, RUVBL2, RYR1, RYR3, S100A13, S100A6, SACS, SAFB2, SAP18, SAP25, SASH1, SAT1, SBF1, SBSPON, SCFD1, SCG3, SCN9A, SCNN1B, SCNN1D, SCYL1, SDE2, SDHAF2, SDHB, SDR39U1, SDSL, SEC14L1, SEC23A, SEC23IP, SEC24B, SEC31A, SEC61A2, SEC61B, SEH1L, SELENOF, SELENOK, SEMA3A, SEMA4D, SEMA5A, SEMA6B, SEPSECS, SEPTIN6, SERAC1, SERHL2, SET, SETBP1, SETD5, SF3B1, SF3B2, SF3B5, SF3B6, SGCZ, SGSM1, SH2B3, SH3KBP1, SHISAL1, SIPA1, SKP1, SLC12A2, SLC1A4, SLC23A3, SLC25A4, SLC25A41, SLC25A43, SLC29A3, SLC35B3, SLC35E2B, SLC35F1, SLC37A3, SLC38A11, SLC38A4, SLC39A6, SLC39A8, SLC3A2, SLC4A3, SLC4A8, SLC6A19, SLC6A8, SLC9A3, SLC9A8, SLCO1C1, SLCO6A1, SLK, SMAD5, SMCR8, SMDT1, SMG1, SMIM11, SMIM20, SMIM26, SMIM7, SMN1, SMN2, SMYD3, SNAPC3, SNAPC4, SNAPIN, SNRK, SNRNP25, SNRNP35, SNRPC, SNRPD1, SNRPD2, SNRPD3, SNRPE, SNRPF, SNRPG, SNU13, SNX14, SNX2, SNX25, SNX9, SOD1, SOS1, SOX15, SP100, SPAG17, SPAG7, SPANXN4, SPATA16, SPATA31H1, SPCS1, SPEG, SPG21, SPINK5, SPMAP2L, SPOCK3, SPON2, SPRTN, SPTA1, SPTBN2, SPTBN5, SRA1, SRP72, SRPX2, SRRM2, SRRM5, SRSF9, SSBP1, SSC5D, SSH2, SSMEM1, SSNA1, SSR1, SSR4, SSU72, ST13, ST14, ST3GAL4, STAC, STAG3, STARD3NL, STX10, STX5, STXBP2, SUGP1, SUGT1, SUMO2, SUPT5H, SURF2, SUSD5, SVBP, SWI5, SYCP2, SYF2, SYNC, SYNE2, SYT8, SYTL2, TACC2, TAF10, TAF11, TAF12, TAF9B, TAPBP, TBC1D17, TBC1D2, TBC1D23, TBC1D28, TBC1D3B, TBC1D8B, TBCB, TBP, TCEAL4, TCERG1L, TCF19, TCHH, TDG, TDP2, TDRD12, TEAD1, TENM2, TENT2, TERF1, TFAP2C, TFPI, TFPT, TGFBI, TGFBR3, TGIF1, THBS1, THOC2, THOC6, TIMM10, TIMM13, TIMM17B, TIMM8B, TIMMDC1, TIMP1, TJP3, TLNRD1, TMA7, TMBIM6, TMC3, TMEM102, TMEM126A, TMEM128, TMEM141, TMEM14C, TMEM151B, TMEM179B, TMEM184A, TMEM205, TMEM208, TMEM240, TMEM25, TMEM258, TMEM35B, TMEM59L, TMSB10, TMT1B, TNFRSF10B, TNFRSF10D, TNIP3, TNRC18, TNS1, TNS3, TNXB, TOGARAM2, TOMM22, TOMM7, TOX3, TP53TG5, TPD52L2, TPRKB, TPRX1, TPT1, TPTE, TPTE2, TRAPPC11, TRAPPC2L, TRAPPC3, TRIAP1, TRIM14, TRIM26, TRIM48, TRIM49C, TRIM67, TRIOBP, TRIR, TRMT112, TRMU, TRNP1, TRPM4, TRPV1, TSC22D1, TSLIG1, TSPOAP1, TSPYL1, TSPYL4, TST, TTC1, TTC13, TTC3, TTLL5, TTN, TUBGCP2, TUBGCP3, TULP2, TUSC3, TWIST1, TXN, TXN2, TXNL1, TXNL4A, TXNRD3, TYW1B, U2AF1, UBA52, UBE2A, UBE2K, UBE2M, UBE3B, UBE4A, UBL5, UBR4, UBXN1, UBXN11, UFC1, UGT1A6, UGT2B17, UGT2B28, ULBP2, ULK4, UNC80, UNK, UQCC2, UQCC5, UQCR10, UQCR11, UQCRB, UQCRH, UQCRHL, UQCRQ, USE1, USH2A, USP1, USP11, USP15, USP2, USP6, USP9X, USP9Y, UTP11, UTP20, UXT, VDAC3, VEGFA, VEGFD, VEPH1, VMA12, VMO1, VPS13A, VPS13B, VPS13D, VPS28, VPS35L, VPS41, VPS72, VRK3, VSIG1, VSIG4, WASHC2A, WASHC3, WDFY1, WDHD1, WDR11, WDR17, WDR74, WDR87, WHR1, WNK1, WNK3, WRN, XDH, XPO1, YAE1, YBX1, YIPF2, YJU2, YLPM1, YWHAE, YY1, ZAN, ZBTB22, ZC2HC1C, ZC3H15, ZCCHC17, ZCCHC4, ZCRB1, ZDBF2, ZDHHC11, ZDHHC4, ZFHX3, ZFP36L1, ZFP37, ZFPM1, ZFYVE28, ZMAT2, ZMAT5, ZMYM6, ZNF100, ZNF155, ZNF160, ZNF174, ZNF253, ZNF254, ZNF263, ZNF28, ZNF284, ZNF331, ZNF335, ZNF337, ZNF429, ZNF43, ZNF430, ZNF431, ZNF443, ZNF445, ZNF451, ZNF490, ZNF493, ZNF503, ZNF525, ZNF541, ZNF557, ZNF559, ZNF576, ZNF577, ZNF579, ZNF582, ZNF594, ZNF626, ZNF630, ZNF662, ZNF665, ZNF671, ZNF674, ZNF676, ZNF681, ZNF701, ZNF708, ZNF713, ZNF714, ZNF721, ZNF723, ZNF724, ZNF726, ZNF75A, ZNF77, ZNF778, ZNF844, ZNF90, ZNF92, ZNF93, ZNF98, ZNG1B, ZNG1F, ZP1, ZRSR2, ZSWIM5, ZSWIM8, ZXDA, ZZEF1

Column: ncomms15824-s3.txt--DIAGNOSIS_GENE
Caption: Supplementary Data 3Sample annotation
Genes (34): ACAD9, C1QBP, CDKL5, COASY, DNAJC3, DPYD, ELAC2, FBXL4, GTPBP3, HCCS, HSD17B10, IARS1, LRPPRC, MGME1, MGST1, MT-ND1, MT-ND5, NBAS, NDUFB3, NDUFS8, NSUN3, PANK2, PC, PLA2G6, PNPT1, PPA2, PURA, SFXN4, SQSTM1, SUCO, TALDO1, TANGO2, TXN2, WDR45
